Source: Rummagene, which extracts columns of genes from supplementary tables. Genes are given as human symbols even where the study used another organism, and not in the table's order.

Genes (20): CDH5 CUL2 EGLN1 EGLN2 EGLN3 ELOB ELOC EPAS1 GREM1 HIF1A JADE1 NRP1 PAX1 PDCD6 RBX1 SH2D2A VEGFA VEGFC VEGFD VHLL
Column: Supplementary_Data5.xlsx-genemania-network-Unnamed_1

Genes (17): CUL2 EGLN1 EGLN2 EGLN3 ELOB ELOC EPAS1 GREM1 HIF1A KDR NRP1 PAX1 VEGFA VEGFC VEGFD VHL VHLL
Column: Supplementary_Data5.xlsx-genemania-network-Unnamed_2

Paper: PMC10851183
